Gene lists read by software from the paper's tables and supplementary files (Rummagene). Names were converted to human gene symbols, whatever the organism studied; row order is not kept.

Genes (42): ADORA2B, ANGPTL4, CCN4, CD248, CDH20, CDON, COL14A1, COL3A1, CRABP2, DIRAS2, DRP2, EFNB1, FBLN1, GNAO1, ID2, ITGA1, LGALS3, LIAT1, LIMCH1, MFAP2, NCALD, NFATC4, PRSS12, PTGES, RAMP1, RELN, ROBO1, RPS6KA2, S1PR3, SFRP2, SIPA1L2, SIRPA, SLC1A1, SLC22A23, SMTNL2, SPNS2, SRC, SSC5D, THY1, TMEM164, TRIL, VSTM2L
Column: pntd.0008424.s015.xlsx-S6_Table-S6_Table_Downregulated_genes_after_ZIKVBR_infection_in_trophoblasts_from_CZS-affected_when_compared_with_non-affected_twins; pntd.0008424.s015.xlsx-S6_Table-Unnamed_9
Caption: Fig 4A and **S6 Table**  Downregulated genes after ZIKV infection in trophoblasts from CZS-affected when compared with non-affected twins.(XLSX)  Click here for additional data file

Genes (440): ABAT, ABCF2, ACOT7, ACTN1, ADAR, ADGRG5, AEN, AGRN, AHSA1, ALG3, ANKEF1, ANKHD1-EIF4EBP3, ANKRD11, ANO4, APOL1, APOL2, APOL3, APOL6, ASCC3, ASPHD2, ATAD3A, ATG3, ATP10A, B2M, B4GALT4, BATF2, BCL2L1, BLTP3A, BLZF1, BOLA2, BOLA2B, BOP1, BST2, BTN2A1, BTN3A2, C17orf67, C1QBP, C1R, C6orf62, CAB39, CABLES1, CAPN15, CASP7, CBX4, CCDC86, CCNK, CCT5, CD274, CDH4, CDKN1A, CEACAM1, CHCHD3, CHCHD4, CHD7, CHMP5, CHORDC1, CHST3, CIMAP1B, CITED4, CLDN23, CLPTM1L, CLUH, CMPK2, COL8A1, COX10, CSNK1G1, CTBP2, CTPS1, CYCS, CYP2J2, CYP51A1, DCLRE1C, DDX21, DDX31, DDX60, DDX60L, DESI1, DHX33, DHX37, DHX58, DNAJA1, DNAJA3, DNAJB11, DNPEP, DPH2, DPP9, DPYSL4, DRAM1, DTX3L, DUSP6, EBNA1BP2, EDN1, EEF1AKMT4, EHD4, EIF2AK2, EIF5A, ELOVL7, EMC7, EML2, ENTPD6, EPOP, EPSTI1, ERAP2, ESRRA, ETV4, ETV7, EXT1, FARSA, FGF2, FKBP4, FLAD1, FLII, FOXO3, FRMD4B, GAR1, GART, GBP1, GBP5, GCLM, GLIPR1, GOT2, GPATCH4, GPR143, GPX1, GRINA, GTF3A, GTPBP4, H1-0, HELZ2, HERC5, HERC6, HLA-A, HLA-B, HLA-F, HM13, HMGCS1, HSH2D, HSP90AB1, HSPA5, HSPA9, HSPH1, HYOU1, IDH3A, IDI1, IFFO2, IFI16, IFI27, IFI35, IFI44, IFI44L, IFI6, IFIH1, IFIT1, IFIT2, IFIT3, IFIT5, IFITM1, IFITM2, IFITM3, IFRD1, IFRD2, IGHMBP2, IL15RA, IL1A, IL1B, IL20RB, INHBE, INSIG1, IPO4, IRF2, IRF7, IRF9, ISG15, ISG20, KAZN, KLF4, KLHDC7B, KLHL2, LAD1, LAMP3, LAP3, LCP1, LETM1, LGALS3BP, LGALS9, LONP1, LY6E, LYN, MAIP1, MAP2, MARK3, MARS1, MCFD2, MCRIP2, MDN1, ME2, MFSD12, MICALL1, MLKL, MLLT3, MRTO4, MSMO1, MTCL1, MTHFD1L, MTRF1L, MX1, MX2, MYBBP1A, MYC, MYD88, N4BP1, NALF2, NCLN, NCOA7, NECAP1, NFIX, NFKBIZ, NLRC5, NME1, NMI, NOC2L, NOC4L, NOL6, NOLC1, NOP14, NOP16, NOP2, NOP9, NOTCH1, NRG1, NSFL1C, NSUN5, NT5C3A, NUDC, NUDCD1, NUS1, OAS1, OAS2, OAS3, ODAPH, OGFOD1, OGFR, PA2G4, PARP10, PARP12, PARP14, PARP9, PAX8, PCGF5, PCNX2, PDCD11, PDCD2L, PDHX, PELO, PES1, PFDN2, PHF11, PIEZO1, PIK3AP1, PLK2, PLSCR1, PML, PNO1, PNPT1, POLR1A, POLR1B, POLR3A, POLR3E, POU2F2, PPAN, PPARGC1B, PPM1K, PPP2R5B, PRKAR1B, PRKD2, PRMT5, PROSER1, PROSER2, PSMA3, PSMA5, PSMA6, PSMB8, PSMB9, PSMC2, PSMC4, PSMD11, PSME2, PSME3, PTGER4, PTK2B, PTPRJ, PUS1, PVR, QTRT2, RAB3IP, RAB5IF, RABGGTB, RAP1GAP2, RBMS2, RDH11, RELL2, RGS20, RHBDD1, RIC1, RIGI, RND3, RNF19B, RPP25, RPS10-NUDT3, RPS6KC1, RPTOR, RRP12, RRP9, RSAD2, RTP4, RUVBL1, SAMD9, SAMD9L, SAMHD1, SBDS, SCD, SCFD2, SCLY, SCN3B, SDCBP2, SDF2L1, SEC11C, SEC23B, SECTM1, SELENOI, SESN2, SHFL, SHISA5, SHMT2, SIPA1L3, SLC12A8, SLC15A3, SLC16A1, SLC20A1, SLC25A22, SLC25A28, SLC31A1, SLC35F6, SLC38A7, SLC39A14, SLC46A1, SLC7A6, SLFN5, SLMAP, SMG7, SNAPC4, SNRPA1, SOAT1, SOX15, SP100, SP110, SP140L, SPEN, SPIRE1, SPOCD1, SPRED3, SQLE, SREBF1, SRGAP2, SRM, SRPRB, SRXN1, STARD4, STAT1, STK17A, SYVN1, TAF13, TAF3, TAOK3, TAP1, TAP2, TBL3, TDRD7, TIMM44, TLR4, TMCC1, TMEM52B, TMEM62, TMX2, TNFRSF10A, TNFRSF8, TOMM40, TPRA1, TRIM14, TRIM21, TRIM22, TRIM25, TRIM38, TRIM56, TRIM69, TRMT1, TSPAN18, TSR1, TTBK2, TUBA4A, TWNK, TYMP, TYW1, TYW5, UBA7, UBE2L6, UNC93B1, URB1, USP10, USP18, USP31, UTP25, VARS1, VPS37A, VTI1A, WARS1, WDR4, WDR46, WDR74, WDR77, WHAMM, WNK4, WNT7B, WWC1, WWC2, XAF1, XBP1, XPO5, XPO6, YARS1, YBX3, YRDC, ZC3HAV1, ZCCHC2, ZFP57, ZNFX1, ZNHIT6, ZNRF3, ZPR1, ZRSR2
Column: pntd.0008424.s013.xlsx-S4_Table-S4_Table_Upregulated_genes_after_ZIKVBR_infection_in_hiPSC-derived_trophoblasts_from_both_CZS-affected_and_non-affected_twins
Caption: **S4 Table**  Upregulated genes after ZIKV infection in hiPSC-derived trophoblasts from both CZS-affected and non-affected twins.(XLSX)  Click here for additional data file

Genes (440): ABAT, ABCF2, ACOT7, ACTN1, ADAR, ADGRG5, AEN, AGRN, AHSA1, ALG3, ANKEF1, ANKHD1-EIF4EBP3, ANKRD11, ANO4, APOL1, APOL2, APOL3, APOL6, ASCC3, ASPHD2, ATAD3A, ATG3, ATP10A, B2M, B4GALT4, BATF2, BCL2L1, BLTP3A, BLZF1, BOLA2, BOLA2B, BOP1, BST2, BTN2A1, BTN3A2, C17orf67, C1QBP, C1R, C6orf62, CAB39, CABLES1, CAPN15, CASP7, CBX4, CCDC86, CCNK, CCT5, CD274, CDH4, CDKN1A, CEACAM1, CHCHD3, CHCHD4, CHD7, CHMP5, CHORDC1, CHST3, CIMAP1B, CITED4, CLDN23, CLPTM1L, CLUH, CMPK2, COL8A1, COX10, CSNK1G1, CTBP2, CTPS1, CYCS, CYP2J2, CYP51A1, DCLRE1C, DDX21, DDX31, DDX60, DDX60L, DESI1, DHX33, DHX37, DHX58, DNAJA1, DNAJA3, DNAJB11, DNPEP, DPH2, DPP9, DPYSL4, DRAM1, DTX3L, DUSP6, EBNA1BP2, EDN1, EEF1AKMT4, EHD4, EIF2AK2, EIF5A, ELOVL7, EMC7, EML2, ENTPD6, EPOP, EPSTI1, ERAP2, ESRRA, ETV4, ETV7, EXT1, FARSA, FGF2, FKBP4, FLAD1, FLII, FOXO3, FRMD4B, GAR1, GART, GBP1, GBP5, GCLM, GLIPR1, GOT2, GPATCH4, GPR143, GPX1, GRINA, GTF3A, GTPBP4, H1-0, HELZ2, HERC5, HERC6, HLA-A, HLA-B, HLA-F, HM13, HMGCS1, HSH2D, HSP90AB1, HSPA5, HSPA9, HSPH1, HYOU1, IDH3A, IDI1, IFFO2, IFI16, IFI27, IFI35, IFI44, IFI44L, IFI6, IFIH1, IFIT1, IFIT2, IFIT3, IFIT5, IFITM1, IFITM2, IFITM3, IFRD1, IFRD2, IGHMBP2, IL15RA, IL1A, IL1B, IL20RB, INHBE, INSIG1, IPO4, IRF2, IRF7, IRF9, ISG15, ISG20, KAZN, KLF4, KLHDC7B, KLHL2, LAD1, LAMP3, LAP3, LCP1, LETM1, LGALS3BP, LGALS9, LONP1, LY6E, LYN, MAIP1, MAP2, MARK3, MCFD2, MCRIP2, MDN1, ME2, MFSD12, MICALL1, MLKL, MLLT3, MRTO4, MSMO1, MTCL1, MTHFD1L, MTRF1L, MX1, MX2, MYBBP1A, MYC, MYD88, N4BP1, NALF2, NCLN, NCOA7, NECAP1, NFIX, NFKBIZ, NLRC5, NME1, NMI, NOC2L, NOC4L, NOL6, NOLC1, NOP14, NOP16, NOP2, NOP9, NOTCH1, NRG1, NSFL1C, NSUN5, NT5C3A, NUDC, NUDCD1, NUS1, OAS1, OAS2, OAS3, ODAPH, OGFOD1, OGFR, ORAI1, PA2G4, PARP10, PARP12, PARP14, PARP9, PAX8, PCGF5, PCNX2, PDCD11, PDCD2L, PDHX, PELO, PES1, PFDN2, PHF11, PIEZO1, PIK3AP1, PLK2, PLSCR1, PML, PNO1, PNPT1, POLR1A, POLR1B, POLR3A, POLR3E, POU2F2, PPAN, PPARGC1B, PPM1K, PPP2R5B, PRKAR1B, PRKD2, PRMT5, PROSER1, PROSER2, PSMA3, PSMA5, PSMA6, PSMB8, PSMB9, PSMC2, PSMC4, PSMD11, PSME2, PSME3, PTGER4, PTK2B, PTPRJ, PUS1, PVR, QTRT2, RAB3IP, RAB5IF, RABGGTB, RAP1GAP2, RBMS2, RDH11, RELL2, RGS20, RHBDD1, RIC1, RIGI, RND3, RNF19B, RPP25, RPS10-NUDT3, RPS6KC1, RPTOR, RRP12, RRP9, RSAD2, RTP4, RUVBL1, SAMD9, SAMD9L, SAMHD1, SBDS, SCD, SCFD2, SCLY, SCN3B, SDCBP2, SDF2L1, SEC11C, SEC23B, SECTM1, SELENOI, SESN2, SHFL, SHISA5, SHMT2, SIPA1L3, SLC12A8, SLC15A3, SLC16A1, SLC20A1, SLC25A22, SLC25A28, SLC31A1, SLC35F6, SLC38A7, SLC39A14, SLC46A1, SLC7A6, SLFN5, SLMAP, SMG7, SNAPC4, SNRPA1, SOAT1, SOX15, SP100, SP110, SP140L, SPEN, SPIRE1, SPOCD1, SPRED3, SQLE, SREBF1, SRGAP2, SRM, SRPRB, SRXN1, STARD4, STAT1, STK17A, SYVN1, TAF13, TAF3, TAOK3, TAP1, TAP2, TBL3, TDRD7, TIMM44, TLR4, TMCC1, TMEM52B, TMEM62, TMX2, TNFRSF10A, TNFRSF8, TOMM40, TPRA1, TRIM14, TRIM21, TRIM22, TRIM25, TRIM38, TRIM56, TRIM69, TRMT1, TSPAN18, TSR1, TTBK2, TUBA4A, TWNK, TYMP, TYW1, TYW5, UBA7, UBE2L6, UNC93B1, URB1, USP10, USP18, USP31, UTP25, VARS1, VPS37A, VTI1A, WARS1, WDR4, WDR46, WDR74, WDR77, WHAMM, WNK4, WNT7B, WWC1, WWC2, XAF1, XBP1, XPO5, XPO6, YARS1, YBX3, YRDC, ZC3HAV1, ZCCHC2, ZFP57, ZNFX1, ZNHIT6, ZNRF3, ZPR1, ZRSR2
Column: pntd.0008424.s013.xlsx-S4_Table-Unnamed_7
Caption: **S4 Table**  Upregulated genes after ZIKV infection in hiPSC-derived trophoblasts from both CZS-affected and non-affected twins.(XLSX)  Click here for additional data file

Genes (6): COL3A1, GAPDH, ITGA1, KRT7, LGALS3, NANOG
Column: pntd.0008424.s011.xlsx-S2_Table-S2_Table_List_of_primers_used_in_RT-qPCR
Caption: **S2 Table**  List of primers used in RT-qPCR.(XLSX)  Click here for additional data file

Paper: PMC7425990
